Paper: PMC10244221
Gene lists read by software from the paper's tables and supplementary files (Rummagene). Names were converted to human gene symbols, whatever the organism studied; row order is not kept.

Column: suple_tables_vhl_v6_0_ddad039.xlsx-Supple_Table4-Unnamed_5
Caption: detection rate of VHL variants was 85%. All variants of VHL are listed in **Supplementary Material, Table S1**  Click here for additional data file
Genes (9): SDHB SDHA VHL BAP1 SDHD FLCN TSC2 TSC1 MET

Column: suple_tables_vhl_v6_0_ddad039.xlsx-Suppe_Table5-Unnamed_5
Caption: detection rate of VHL variants was 85%. All variants of VHL are listed in **Supplementary Material, Table S1**  Click here for additional data file
Genes (305): ANXA3 ABHD17A C1orf141 CYFIP2 STRN3 EFCAB7 AFF3 RIMS2 KLC4 ZNF823 CIMIP2A NUP153 ANKRD26 TIMELESS THYN1 SCIMP TEX44 FAP UGGT1 DES NCEH1 CREM DNMBP JMY ENOX1 ZNF573 AK2 ZRANB3 VPS18 TGFB1I1 DSG3 NBPF15 ANKRD62 KDM5B POTEE FRZB RAD51AP2 RABL6 MATN1 HEATR1 SDHB PLEKHG2 ZNF44 HRNR AANAT ORC6 ODF1 SLC30A8 HAGH NDUFAF6 ITPRID1 CBX3 ELMO3 PDE6G EVL RAD51B SAXO6 TBP FOXD4 TPM1 SP140L GCSAM PPP1R37 DYNC2I1 SNX14 BPIFB3 PRR12 DSC1 PSMD9 CAP2 TTBK2 SKIC3 STIM2 NBPF12 NBPF9 KYAT1 OR7E24 SLC10A1 TRPM2 CAPN9 DNAJB4 ZNF462 TTLL5 PIBF1 RBM5 EPB41L3 DDN ZNF93 OTOP3 HAP1 PTCHD3 TSHZ1 GOLGA6C HSPA4 DEFB114 CRELD2 MPDU1 KIF7 TRMT2A AP1M1 ARHGEF28 AMBN CYP4A11 TRIM71 KRTAP10-6 PAH NBPF10 FBXL18 CEMIP2 ZNF550 GOLGA8R THPO CCDC142 LILRB2 GRAMD1A CHST5 SYNGAP1 KIFC2 MCF2L2 OGFOD3 TCF12 ZBTB44 GDPD4 MPL MOG PHTF2 ZNF678 ZNF880 NXPE3 SPEN ZNF551 SLC3A2 PLCB3 LILRA2 TACSTD2 KRT10 FOXP2 DAPK3 OAS3 DNAAF3 PCDHA11 FLG RFX8 COQ4 FGFBP2 PABPC1 SEC31A CFAP91 EP400 YDJC PROSER1 SERPINA2 ADGB DNMT1 OTOGL NEK11 AKR1C3 HMCN2 RPRD1A LRRC32 PDPR FAABTP ZFP64 AMDHD2 TTI1 PADI1 DUSP4 GOLGA6L10 DUXB RAB29 OPRL1 PTX4 GPATCH3 HNRNPF TMEM67 SAMD14 ANKMY2 DMKN HSP90AA1 MRPS11 FAM8A1 GAPDHS PPP1R2 PDGFB BMS1 HRCT1 IRGM RAI1 ARHGDIA CLEC1A FAM114A1 MARCHF10 CYSLTR2 RETSAT ZSCAN4 TMEM39B CGB5 SUSD5 USP6NL CARMIL1 PROM2 ARL10 SPMIP9 PLIN4 ARHGEF5 TSPAN18 CHAT RIN2 CCNL1 TMEM132C RIN3 BAP1 CTNS SLCO2A1 ITSN2 CIBAR2 CCDC38 MRTO4 PLEKHA1 B3GNT3 ZBTB37 AP3M1 C11orf86 COPB1 CEACAM21 PLSCR3 MED4 SKA3 C4orf17 SKIDA1 SSTR5 BPHL TDG CGREF1 ENTPD2 MYOM2 SULT1A1 CRYBA1 RASA4B SLFN5 TOP6BL ODAD2 HNRNPA2B1 NLRP4 CDC25C MYCBP2 FAM177B SIKE1 RBP5 ADRA1A C1QTNF8 CDC23 CETN3 GMPPA PIGT MGME1 DNAJC13 TBC1D31 GLIS2 KLHDC4 DIAPH1 SULT6B1 ZNF384 PSMB10 TCFL5 ADAMDEC1 CEP19 PFAS ATG101 PRKRA NEU2 PNOC RGPD4 COLGALT2 SLCO4C1 MUC20 IPO11 B3GAT3 SLC19A1 C19orf25 ANO6 ATP8B4 ZNF35 E2F6 PARS2 FCHSD1 NACC1 CAMKK2 ANKRD33B FAM161A C20orf203 ZPLD1 LACC1 RNF181 UGT2B11 IP6K1 ASB18 HSF1 PRMT2IP DMXL2 HGSNAT PABPN1L ORMDL3 RABEP2 COL11A2
